Source: Rummagene, which extracts columns of genes from supplementary tables. Genes are given as human symbols even where the study used another organism, and not in the table's order.

Genes (720): A2ML1, AAMP, ABAT, ABHD3, ABT1, ACCSL, ACO1, ACOT2, ACP3, ACSF3, ACSS1, ACTB, ACY1, ACYP1, ADA2, ADGRL1, ADI1, ADIPOR2, ADPRS, ADRM1, AIMP2, AK1, AK6, AKAP7, ALG13, ALKBH1, ALKBH6, ALKBH8, ANAPC4, ANKFY1, AREL1, ARID2, ARID5B, ARL14EP, ARL5B, ASAH1, ASCC3, ATF6, ATG101, ATG14, ATG9A, ATP2A1, ATP5F1C, ATRX, ATXN10, AURKA, B9D1, BAG6, BCAT1, BCHE, BCS1L, BECN1, BHMT, BIN1, BIRC7, BLOC1S2, BMS1, BPNT1, BRAP, BRI3, BUD23, C5orf22, C8orf33, CABLES1, CACTIN, CAMK2G, CAPRIN1, CAPZB, CASP6, CASP7, CCDC77, CCDC88A, CCNE1, CCNT2, CCT2, CCT3, CCT4, CCT5, CCT6A, CCT7, CCT8, CD180, CDC7, CDK3, CDKAL1, CECR2, CENPE, CENPT, CEP192, CES5A, CFDP1, CHCHD7, CHMP7, CHRNA7, CIAO3, CINP, CISD2, CLCA1, CLCC1, CLCN2, CLEC12B, CLEC2B, CLEC4E, CLTC, CMTM4, CNDP2, CNOT6L, CNTNAP1, COA8, COMP, COPB1, COPS5, COPS6, COQ6, COQ7, COX10, COX18, COX5B, CREB3L3, CREBBP, CREBL2, CRIM1, CRYAA, CRYAB, CRYZ, CSGALNACT1, CSTB, CSTF2, CTRC, CTSB, CTSE, CTSF, CTU2, CUBN, CUL5, CWF19L1, CWF19L2, CYB5R3, CYP4V2, DAPK1, DCLRE1B, DCTD, DDIT4L, DDO, DDX18, DDX31, DDX47, DDX51, DDX52, DDX54, DENND5B, DHDDS, DHDH, DHX16, DIAPH1, DIPK2A, DMGDH, DNAJA3, DNAJB5, DNAJC15, DNAJC9, DOK2, DOP1A, DPP3, DTX2, DUS3L, DUSP12, DUSP14, DYNC1H1, DYNC1I2, DYNC2I1, DYSF, ECD, ECHDC3, ECM2, ECPAS, EEF2, EEPD1, EFCAB7, EGR1, EHF, EI24, EIF3E, EIF3H, ELF1, ELOVL4, ELOVL7, ELP1, ELP4, ELP6, ENPP6, EPC1, EPG5, EPHB3, EPHX1, EPRS1, ERCC3, ESCO1, ESRRB, ETV7, EXOSC3, EXOSC8, EXOSC9, F13A1, FAABTP, FAAH, FAF2, FAM114A2, FAM43A, FAM8A1, FANCG, FASTKD2, FASTKD5, FAXC, FBXL16, FBXO21, FBXO22, FBXW5, FCF1, FCHSD2, FCN2, FEM1B, FEM1C, FHL2, FIBCD1, FLAD1, FNIP1, FOXK2, FOXO3, FRMD5, FRY, FUT7, GAA, GABPA, GABRQ, GAPDH, GAPVD1, GATA3, GBF1, GCAT, GCDH, GCK, GCLC, GDA, GLDC, GLO1, GLRA3, GLS, GLUD1, GLYCTK, GMDS, GMPPB, GOLGA4, GOLGA5, GOSR1, GPAM, GPCPD1, GPD1, GPI, GPR45, GPSM2, GRIN3A, GRIPAP1, GRPEL1, GSTK1, GSTM3, GSTO1, GUSB, H1-0, H1-4, HADH, HADHA, HAO1, HARS2, HDGFL2, HMGCS1, HMOX1, HOXC9, HPGDS, HSP90B1, HTRA2, HUWE1, IARS1, IDI1, IER5L, IFI27L1, IFT20, IFT22, IFT74, IFT81, IGFBP7, IMPDH2, INO80, INPP5E, INTS3, INTS9, IPO5, IRS1, ISCA1, ITGA8, ITGA9, ITGAV, ITGB1, ITGB6, JAGN1, JAZF1, JMJD7, JPH3, KANSL3, KCNH7, KIDINS220, KIF16B, KLF9, KLHL3, KLRF1, KPTN, KXD1, L3MBTL3, LAMP1, LANCL2, LARP6, LARP7, LDHB, LENG9, LMBR1L, LMO7, LPIN3, LRRC20, LRRC58, LRRN1, LSG1, LSM11, LSM14A, MACROD2, MAN2C1, MAP2K1, MAPK10, MBD4, MBD5, MCCC1, MCM6, MED13L, MED16, MED20, MED28, MEP1B, MEPCE, METAP1D, METTL14, METTL16, METTL22, METTL23, MFAP4, MGAT1, MINDY2, MMEL1, MMP15, MOCS1, MOCS3, MON1A, MPHOSPH10, MPV17L2, MRC1, MRPL24, MSL1, MSX1, MTMR14, MTRR, MYC, MYL6, NAGK, NAP1L1, NAPA, NAXD, NCAPG2, NDEL1, NDUFAF5, NDUFAF7, NFS1, NGLY1, NHEJ1, NIT2, NLRP10, NME5, NOC2L, NOL11, NOL4, NOP10, NOP2, NPC1, NPDC1, NPL, NRBP1, NRF1, NSUN2, NT5C2, NUCB2, NUCLEOLIN, NUDC, NUDT3, NUDT5, NUDT8, NUP155, NUP214, NUP54, OSER1, PBLD, PBRM1, PCCA, PCF11, PCIF1, PCK1, PDCD4, PDE12, PDGFB, PELP1, PES1, PEX3, PFDN5, PGBD4, PGK1, PHAF1, PHGDH, PHKA2, PHKB, PHKG1, PHPT1, PHYKPL, PI15, PIGX, PIK3R4, PITX2, PKM, PLA2G15, PLBD2, PLCG2, PLD4, PMPCB, PNISR, PNO1, PNPLA8, POLR1B, POLR1C, POLR1E, POLR2F, POLR2H, PPAN, PPID, PPIE, PPIP5K2, PPM1D, PPP1R13B, PPP1R15A, PPP1R16B, PPP4R1, PRDM13, PRKRIP1, PRKX, PRMT8, PRODH, PRPF3, PRPF31, PRTG, PSAP, PSMA6, PSMB1, PSMB2, PSMB7, PSMC6, PSMD1, PSMD12, PSMD6, PSMD7, PSME4, PSMG1, PSPC1, PSPH, PTEN, PTER, PTPRE, PURA, PUS10, QKI, QNG1, R3HDM4, RAB1A, RAB2A, RAB33B, RAB4A, RAD54B, RANBP3, RAPH1, RBBP7, RBM19, RBM28, RBM34, RBM45, RBSN, RCC1L, RDX, RECQL5, REEP2, RGS3, RHBDL2, RHOT2, RIOK2, RNASEH1, RNF181, RNF19B, RNF26, RNF7, RNGTT, RNMT, RPA1, RPA2, RPAP3, RPF2, RPGR, RPS6KA2, RRM1, RRP1B, RRP7A, RRP9, RTN4IP1, RUVBL1, RUVBL2, RXFP1, SAR1A, SCAI, SCAP, SDE2, SDF2, SDHD, SEC14L2, SEC22B, SEC23A, SEH1L, SEPTIN4, SERINC3, SERPINB12, SESN1, SF3A2, SF3B2, SGCG, SH2D4B, SHANK1, SHF, SHTN1, SIDT1, SIGIRR, SIK2, SIRT4, SLAIN2, SLC22A14, SLC22A8, SLC25A20, SLC25A32, SLC25A38, SLC29A1, SLC39A1, SLC39A14, SLC3A2, SLC44A5, SLC6A14, SLC7A6, SMAD7, SMAD9, SMARCA5, SMC3, SMG9, SMN1, SMOC1, SMYD3, SNRPA, SNX9, SOCS5, SOX4, SPATA2, SPATA20, SPDL1, SPHK1, SPOUT1, SPSB3, SPTLC2, SQSTM1, SREBF2, SRP19, SRP72, SSH3, SSRP1, SSX2IP, ST14, STEAP3, STK39, SUGCT, SUOX, SYNGR1, SYNRG, TAB2, TADA2A, TAF5, TANC2, TANGO6, TARS1, TAX1BP1, TBC1D14, TBC1D16, TBCCD1, TBL3, TCAIM, TCP11, TDO2, TENT5A, TF, TFG, TFPI2, THAP1, THNSL2, THOC5, TIMM10B, TIMM23, TIMM29, TIMM9, TINAGL1, TLCD3A, TMCO1, TMEM164, TMEM243, TMEM259, TMEM38B, TMEM41B, TMEM86A, TMEM9, TP53RK, TPI1, TRAPPC10, TRIM45, TRMT5, TRMT6, TSC1, TSC22D2, TSR1, TTC14, TTC19, TTC27, TTC36, TTC4, TUBA8, TUBGCP6, TUT4, TVP23B, TXNL1, TXNRD1, UBASH3B, UBB, UBC, UBE2D2, UBE2G1, UBE4B, UBR1, UBR5, UBR7, UBTFL1, UBXN1, UCHL3, UHRF2, ULK2, UNC13C, UNC79, UPF1, UPF3B, UQCRC2, UQCRFS1, URB2, UROC1, UROS, USB1, USE1, USP14, USP37, USP8, UST, UTP15, UTP4, VAMP7, VARS1, VCP, VDAC2, VMA22, VPS11, VPS13B, VPS18, VPS45, WBP11, WDR12, WDR18, WDR3, WDR33, WDR45, WDR74, WHRN, XDH, XPR1, XRN1, XRN2, ZBTB7B, ZC3H18, ZCCHC4, ZFAND4, ZFAND6, ZFP64, ZFYVE9, ZNF236, ZNF296, ZNF462, ZNF511, ZNF711, ZNF76, ZNHIT1, ZSWIM3
Column: mmc6.xlsx-Sheet1-Unnamed_4

Paper: PMC13524757
